Paper: PMC6424611
Source: Rummagene, which extracts columns of genes from supplementary tables. Genes are given as human symbols even where the study used another organism, and not in the table's order.

Column: v1.xml-Table_1-Unnamed_0
Genes (19): ARHGEF11, ARHGEF12, GOPC, GORASP1, GORASP2, HTRA1, LIMK2, MAST1, MAST2, PPP1R9A, PTPN3, SHANK3, SHROOM2, SNTA1, SNTB1, SNTG2, SNX27, SYNJ2BP, TAMALIN
